Paper: PMC8761705
Source: Rummagene, which extracts columns of genes from supplementary tables. Genes are given as human symbols even where the study used another organism, and not in the table's order.

Column: mmc3.xlsx-Metabolic_genes-ensembl_gene_id
Caption: Data File S8
Genes (558): PDE9A, NDUFV3, IMPDH1, PRPS2, SDHC, PGAM4, DGUOK, ATP6V1E2, PYCR1, NME6, HADHA, NDUFA11, AMD1, RPE, AHCYL2, IDH3B, NME2, GLUD1, EHHADH, GSTM1, GSTA5, ACADL, COX6A2, NME1-NME2, GSTA4, PCCA, ADH1C, NDUFAB1, ECI2, GPX3, NDUFB5, NDUFS8, AK5, ADH1A, SUCLG2, UQCRC2, GAMT, ADH1B, POLA1, MAT2B, PDE6B, IDH3A, NAGS, ATP6V1G3, GCK, BCAT1, GAD2, COX6C, UQCRC1, POLR2E, GPX4, GSS, ACAT1, POLR1A, FBP1, GGT6, CPT1C, AHCYL1, ADPRM, ATP5F1D, LDHB, SLC2A4, ATP6V0E1, PFKM, GPX5, CPS1, CYP4A11, HPRT1, GSTO2, CKMT1B, TPI1, HK2, CANT1, PDHB, ADH7, ALAS2, GNMT, ACSL3, POLD4, URAD, GDA, PDE4D, CHDH, NT5C1A, GSTM5, ADCY5, NOS1, GUCY2F, PAICS, ATP5F1A, ALDH3A2, COX10, AK1, CPT1B, ENO2, POLR3D, GFPT2, PRODH, ALDH1A3, AGXT, SAT2, PRUNE1, NDUFB9, AK2, CKB, NDUFS4, NT5E, APRT, TKTL2, AK7, POLR3K, PDE4C, NDUFB1, PRODH2, ASNS, ALDH2, HMGCS2, PRPS1, ASPA, HK1, GSTM4, ATP5MC3, ENPP3, AK4, POLR3A, OPLAH, IMPDH2, ALLC, AMPD2, ITPA, POLR2F, NDUFV2, ATP12A, CYC1, SUCLA2, GUCY2C, PGD, MGST1, DLD, ATP6V1C1, IDH1, PNP, UQCR11, AHCY, POLR1D, ANPEP, COX7B2, LDHA, GLUD2, GOT2, ATP6V0D1, PPA1, DERA, NDUFB10, RRM2, ARG1, GLDC, NDUFA2, SHMT1, GPT, LDHAL6A, NUDT5, COX5B, PDHA1, ACO2, PDE1C, COX7A1, PFKP, OTC, ACLY, GSTM2, ATP5MC2, GPI, POLA2, GSTZ1, ADCY2, ALDOB, NDUFS5, NT5M, NT5C2, AMT, ABAT, PDE8B, ARG2, MAT1A, ADK, ENO1, LDHC, ATP6V0C, MDH1, CBS, CKMT2, PSAT1, ATP4A, ADCY6, MPST, GSTM3, PIPOX, ATP6V0E2, BPGM, ACSS2, POLE, FHIT, PDE3A, ACOX1, DAO, ATP6V1C2, GMPR2, AMPD3, UQCRFS1, ADCY1, ACSL1, ACAT2, PGM1, GCDH, ALDH3B2, PDE11A, POLR2G, COX7B, POLR2K, LDHAL6B, PNPT1, GSR, ALDH3B1, GFPT1, ATP5MC1, TKT, POLE2, AGXT2, GCAT, PDE7A, OGDHL, BCAT2, ASS1, TXNDC12, BCKDHB, OXCT1, HIBCH, P4HA3, NDUFC1, GPX7, GLUL, SMS, GUK1, NOS3, SARDH, IDH3G, NDUFA10, ENTPD3, COXFA4, GSTK1, ACSL5, ASL, NDUFA6, GATM, ALDH3A1, LAP3, NDUFC2, ADSL, HMGCL, GALM, SAT1, ENO3, OXCT2, NME1, BCKDHA, IL4I1, ECHS1, NDUFA7, POLR2B, COX7A2L, GLYCTK, ADA, NME7, ATP6V1A, UQCRB, PCK1, ECI1, PDE8A, GUCY2D, TKTL1, RPEL1, PKM, NT5C, NDUFA5, ATP5F1C, SLC2A2, G6PC2, POLE4, NDUFB2, ADH6, CKM, NDUFA9, PSPH, ATP6V0B, MCCC1, ADI1, POLR3GL, ADCY7, ATP5ME, ENTPD6, ENTPD5, ATP5MF, PCK2, MDH2, ADH4, PGK2, GUCY1B1, ACAA2, POLR2D, POLR3C, GPX2, MAOB, ENPP1, SHMT2, PCCB, COX8C, DNMT3B, GGT1, LHPP, NDUFS3, GAPDH, POLR1B, PKLR, ALDH18A1, PDE6A, ACAA1, HIBADH, NDUFS2, GUCY1A2, SDS, PFKL, ACSL4, MAOA, P4HA2, ACY1, PHGDH, APIP, PYCR3, IDH2, GART, ACSS1, HSD17B10, ATP6V1D, PAPSS2, ACADSB, UQCR10, ATIC, ACAD8, G6PC1, DNMT3A, AMPD1, AKR1A1, TCIRG1, HK3, ATP5F1E, SDHA, P4HA1, ADCY9, MGST3, NME5, DNMT1, ACADM, MCEE, SRR, MTR, POLR3F, SDHB, ATP6V0A1, AOC2, TAT, NDUFS7, PRIM1, ATP6V1F, PGK1, GMPS, GGCT, PDE4B, ATP6V0A2, ODC1, DBT, NDUFB8, NDUFA3, NIT2, ALDH7A1, ADCY3, PDE1A, ATP6AP1, ENTPD1, SLC2A3, ACOX3, AOC3, POLR2J2, CYP4A22, ENOPH1, AOC1, COX6B2, DDO, GPT2, ATP6V0A4, MCCC2, ALAS1, NPR2, COX11, NT5C1B, DLST, ALDH4A1, SUCLG1, POLR3H, UQCRH, NME3, GSTP1, CKMT1A, ATP5PD, ADCY4, PDE1B, XDH, PRIM2, ATP5PF, OGDH, AGMAT, POLE3, PDHA2, CS, MGST2, POLR2H, PC, PAPSS1, TALDO1, DCK, DMGDH, NUDT2, HMGCS1, SRM, COX5A, ACO1, NDUFS1, RRM2B, ALDH6A1, CDO1, NOS2, CPT2, ALDH1B1, PGM2, PDE2A, PPA2, NME4, PDE6C, NDUFS6, ADCY8, MTAP, GSTO1, COX7C, ATP5PO, PYCR2, NDUFA8, GAD1, IVD, ATP4B, ATP6V1H, CTH, GLS, BHMT, PPAT, ADCY10, COX17, POLR2C, POLD2, ALDH5A1, POLR2L, NUDT9, GSTA3, ATP6V1B1, ACADS, COX7A2, GCLC, NDUFB4, POLR3G, COXFA4L2, COX6A1, POLR2A, ALDH9A1, HADH, COX4I1, ATP6V0D2, FH, NDUFV1, DNMT3L, POLR3B, TRDMT1, PDE5A, AOX1, COX8A, SDHD, NDUFB3, ADH5, ATP6V1E1, PFAS, G6PD, GPX6, ACADVL, PDE7B, GUCY1A1, COX15, PDE6D, POLR1C, HADHB, ATP5MG, ALDOC, ATP6V1G1, PDE3B, GGT5, PDE10A, NPR1, ATP5PB, GSTA1, COX6B1, NT5C3A, ATP6V1B2, RRM1, ENTPD2, POLD3, GGT7, ATP5F1B, MAT2A, OAT, GSTA2, POLR2J, COX4I2, NDUFA1, CAD, FBP2, PGAM2, RPIA, NDUFB6, GCLM, ENTPD8, POLR2I, GLS2, SLC2A1, H6PD, GMPR, AUH, RBKS, POLR1E, CPT1A, UQCRQ, GOT1, ENTPD4, NDUFB7, ACSL6, ALDOA, PGAM1, DLAT, ACY3, PRPS1L1, AZIN2, POLD1

Column: mmc3.xlsx-Metabolic_genes-external_gene_name
Caption: Data File S8
Genes (573): PDE1A, PDE1B, GPX7, GAD1, ADH4, CAD, MAT2A, NT5E, HSD17B10, ATP5MF, MTR, ALDOA, RRM2, PRODH, ACO1, PFKM, NDUFB3, XDH, GGCT, ALDH7A1, ATP5PF, PSPH, MT-ND4L, POLR2F, POLR2I, GCLC, ACAT1, SHMT1, NDUFS3, DLD, ATP6V1E2, ENO1, GMPR, NDUFS7, ATP4A, DAO, NOS1, ENTPD2, PCK2, URAD, ATP6V1D, NT5M, TRDMT1, BCKDHB, HADHA, CYC1, GSTA5, MT-ND3, GLUL, AHCYL2, ATP6V1C2, RPE, ALDH3A2, ATP6V1A, SUCLG2, RRM2B, MAOA, GUK1, AHCY, FBP2, ADCY4, CHDH, IDH2, COX11, ACAA2, AMT, GSTM1, GPT, DLST, MT-ND4, ABAT, IVD, COX8A, ASS1, ACSS2, GSTM4, GCAT, ACSL3, ATP6V0A4, NDUFS2, MT-CO2, NDUFA8, AKR1A1, GSR, HK1, PCCB, GSTP1, PRPS2, AK4, ADI1, HMGCS1, ATP5MC1, LHPP, OTC, PSAT1, CPS1, PYCR3, BCAT1, POLR1C, ATP6V1F, COX6A1, NDUFS4, PDE5A, COX6C, POLD4, NDUFA11, POLR3A, DNMT3B, GSTA4, ENTPD3, GGT1, PGAM4, NT5C1A, MGST1, CKMT2, UQCRFS1, AHCYL1, ACSS1, CPT1B, AMPD2, NME6, ADH5, GGT6, TAT, ACOX1, ACO2, SRR, UQCRC2, P4HA1, PAPSS1, COX5B, AK1, PDE2A, GUCY1B1, ADCY1, COXFA4, GAD2, PFKP, NDUFA3, SUCLG1, ACADL, ATP5PD, ADCY9, PIPOX, GSTM5, ALDH2, POLR2D, NDUFB7, SARDH, COX7A2L, POLR2G, UQCRC1, CYP4A22, ATP6V1C1, POLR2J3, ACADSB, SDHA, NDUFB4, DMGDH, MGST3, CPT2, SDS, OPLAH, COX7A1, COX7B, COX17, POLE4, PGK2, AMPD3, PGM1, POLR2B, ACADVL, ADCY2, TKTL1, PPAT, MPST, PDE4D, GLS2, COX5A, GLDC, NDUFA6, AGMAT, G6PD, ENOPH1, BCAT2, ACAA1, PGAM1, ACLY, GCDH, NDUFB8, NME1, NT5C3A, NDUFB9, NDUFV3, PRPS1, HK2, PAPSS2, SLC2A2, PGM2, PAICS, MAT1A, IL4I1, P4HA3, UQCRQ, HK3, POLR3F, ATP6V0D2, G6PC1, SLC2A4, ECHS1, GUCY1A2, NME4, GATM, NDUFB5, GSTA2, NPR2, AOC2, PPA1, POLD3, ATP5F1E, NDUFA9, GPT2, PYCR2, FH, GSTK1, NDUFA5, ADCY8, ITPA, POLR1B, SAT2, GPX2, OXCT2, PKLR, MT-ND2, ATP6V0C, ALDOC, ATP5MC3, COX15, COXFA4L2, GUCY2D, ATIC, ATP6V1G3, ANPEP, CDO1, LDHB, NME5, POLR2A, TPI1, RPIA, ATP5F1A, HIBADH, H6PD, PNP, POLR1A, POLR2L, ADA, AK2, ACSL5, ALDOB, ASNS, ACSL4, CKB, IDH3A, POLR3G, MT-CYB, PRPS1L1, MDH2, SDHC, FHIT, PDHA1, MT-CO3, ECI2, GALM, UQCRH, PC, RPEL1, ATP6V1B2, ATP6AP1, PFKL, NAGS, MCCC1, ADH1A, IMPDH2, GOT1, LAP3, CTH, SDHD, ATP5F1D, CS, LDHA, AOC1, GSTA1, AOC3, ATP5MG, ATP6V1B1, CKM, GPX5, MDH1, GART, ACSL1, PCK1, GLUD2, ATP5F1C, IDH3G, POLR1D, ALDH3B2, COX10, PRIM1, SLC2A3, GUCY2F, NME1-NME2, ENTPD5, NT5C2, ADK, ACAT2, ATP6V1G1, PFAS, NUDT5, OAT, MT-ND6, GCK, POLE3, PKM, COX6B2, POLR2C, HMGCS2, GSTZ1, DBT, NDUFB10, COX7B2, NME2, ATP6V1G2, GPX4, NME7, COX6A2, CKMT1A, ALAS2, MCEE, ACY3, CKMT1B, GAMT, PDE8A, PDE6A, ACY1, NDUFB2, POLD2, BCKDHA, ALDH9A1, DERA, COX7A2, ACADS, LDHAL6B, MT-ATP8, MT-ATP6, DCK, GLS, ADCY6, PYCR1, GDA, PRIM2, ADSL, ACAD8, MT-CO1, COX4I1, POLR2J, TXNDC12, PDE6B, NT5C, POLR3C, ALLC, FBP1, GFPT1, AK5, GAPDH, PDE4B, AK7, NME3, APIP, POLR3GL, DLAT, SAT1, CYP4A11, GGT5, POLR1E, NDUFS6, PPA2, ALDH5A1, OXCT1, ATP6V0B, ATP6V0A2, UQCR10, NDUFAB1, NDUFS5, ADCY7, CANT1, NOS2, NT5C1B, HADH, IDH3B, AUH, PDE4C, DNMT3A, PDHB, PGAM2, AMD1, NDUFS1, NUDT9, ATP6V0E2, MAOB, MTAP, HMGCL, PHGDH, ALDH6A1, POLR2H, NDUFB1, ODC1, ATP5PO, COX6B1, GLUD1, ADPRM, PDE9A, CPT1C, ATP5ME, ATP6V0D1, SRM, GPX3, GSTO2, SDHB, TALDO1, NDUFA7, AZIN2, NDUFV2, ARG1, AOX1, ENTPD4, GCLM, ATP6V1H, ATP4B, GUCY2C, P4HA2, POLA1, ATP5PB, AGXT, ALDH3B1, TKTL2, GSS, POLA2, GNMT, BHMT, ENO2, PDE6C, NDUFC2, ASL, UQCRB, AMPD1, LDHAL6A, ATP6V1E1, RRM1, PDE7A, GGT7, GMPR2, OGDH, PDE8B, DGUOK, NOS3, GPI, GSTA3, NUDT2, ADH1C, ATP5F1B, ADCY10, PDE3A, SLC2A1, MCCC2, ALDH1B1, AGXT2, PDE10A, POLR2J2, MAT2B, PCCA, POLR3D, GLYCTK, POLR3H, PDHA2, ENTPD8, APRT, ENO3, GSTO1, TKT, NPR1, POLR2K, ATP12A, ADH6, PNPT1, ADCY3, ADCY5, PDE6D, NIT2, ALDH3A1, SHMT2, CPT1A, NDUFA1, IMPDH1, ADH7, ENTPD1, EHHADH, ATP5MC2, ACOX3, ECI1, POLD1, COX7C, ENPP1, PDE3B, POLR2E, G6PC2, PRUNE1, ALDH4A1, HIBCH, ENTPD6, ARG2, NDUFC1, COX4I2, POLE, SUCLA2, POLR3B, OGDHL, GUCY1A1, GMPS, GFPT2, DDO, PDE11A, NDUFV1, PRODH2, DNMT1, PGD, GSTM2, ACADM, GPX6, GOT2, ALDH1A3, ALAS1, RBKS, NDUFS8, POLR3K, NDUFB6, LDHC, POLE2, HPRT1, NDUFA10, MT-ND1, GSTM3, ENPP3, PDE1C, ATP6V0A1, BPGM, PGK1, CBS, COX8C, ACSL6, DNMT3L, ASPA, UQCR11, PDE7B, ATP6V0E1, IDH1, HADHB, TCIRG1, SMS, ADH1B, MGST2, ALDH18A1, MT-ND5, NDUFA2
